Paper: PMC2518557
Gene lists read by software from the paper's tables and supplementary files (Rummagene). Names were converted to human gene symbols, whatever the organism studied; row order is not kept.

Column: 1756-0500-1-21.nxml--Gene_symbol
Caption: fold greater quantity of cDNA in each TA port (500 ng for NPA vs ~**1**)  Mean CT and mean AE for the 46 bladder cancer related genes and the endogenous control GUSB obtained before and after cDNA preamplificationANK2ANLNANXA10ASAMASPMC14orf78CCNA2CDC2CDC20CDCA1CENPFCFHCRHCTSECYP24A1EBFFGFR3FOXM1GJB2GUSBIGF2IQGAP3KIF20AKIF2CKIF4AKLF9KRT14KRT20MAGEA3MAGEA9MCM10MELKMMP1MMP12NEK2NR2F1PDZRN3POLQPOSTNPPIAPPP1R14DPTPRCSLC1A6TERTTOP2ATPX2TRIP13
Genes (46): ASPM CTSE TPX2 MAGEA9 KRT20 PPP1R14D NEK2 KRT14 FGFR3 EBF1 MELK GUSB ANK2 MMP1 CLMP TRIP13 CYP24A1 KIF20A POLQ TERT CFH CCNA2 ANLN POSTN AHNAK2 PPIA NUF2 FOXM1 GJB2 PDZRN3 CRH MAGEA3 IGF2 MMP12 PTPRC CDC20 CENPF KLF9 TOP2A MCM10 ANXA10 KIF2C NR2F1 SLC1A6 KIF4A IQGAP3
